Source: Rummagene, which extracts columns of genes from supplementary tables. Genes are given as human symbols even where the study used another organism, and not in the table's order.

Genes (9): PAX4, PCK1, TCF7L2, KCNJ11, MTNR1B, NKX6-1, WFS1, ABCC8, HNF1A
Column: 12881_2020_Article_1031.nxml--Gene
Caption: with diabetes, the most promising was HNF1A gene (Maturity onset diabetes of the young **3**)  Representative gene mutations associated with diabetes found in this caseABCC8HNF1AKCNJ11MTNR1BNKX6.1PAX4PCK1TCF7L2WFS1

Paper: PMC7201978
